Source: Rummagene, which extracts columns of genes from supplementary tables. Genes are given as human symbols even where the study used another organism, and not in the table's order.

Genes (1441): FAM78A, ATP2A3, IGHMBP2, FBXW8, PPBP, CKS2, MAD1L1, TBC1D9, ATP13A2, VEGFB, RASSF5, MAST2, ANKRD46, CACNA2D2, OTP, CCNB2, DCLK3, NOL6, ABCG1, KBTBD6, KAZALD1, CDCA2, PGP, SH2D1A, MEX3A, HSPBP1, FLNA, MAGED2, NAPA, NCALD, CTDSPL2, H2BC11, JADE2, TP53, TRIM44, RBBP6, CAMKK2, DHX8, ADAT1, LARS2, CD320, SACK1H, CCL3, CCL4L1, DLX1, IL4I1, IFNG, PDHB, ZNF532, CCT7, ZBTB8A, CCS, ZPR1, SRM, RPL36A, PRC1, MCL1, YWHAE, TBX21, TGFBR3, ZNF302, RNASEH1, MDC1, FANCG, TAF1, GTF3C2, PDIA6, MCM4, LRRC8E, XPO6, CDKN3, LARP4, ATF4, STING1, IL16, CAPNS1, BCAT1, NTHL1, TMEM63A, PXMP4, ANKRD28, SFMBT1, BTRC, RPS19BP1, MYO5C, MCCC2, BCAN, NUDT5, PABPC4, GAMT, TRIAP1, GART, SATB2, GNG12, IL11RA, SLC67A1, COBLL1, MLEC, CD2BP2, RAB11FIP1, JAG2, CASP6, SLC35H1, PALB2, RFX5, TNFRSF18, PTTG1, GAD1, TIMM44, ANLN, ABCF2, NQO1, LRRC8A, DCTD, SDF2L1, MRPL11, AURKB, PRAF2, B4GALT2, AIP, VAMP2, VPS25, LRRC26, HNRNPR, NAT1, SETBP1, TENT5C, TDP1, TGM1, ASF1B, GOT1, PTGDR2, TMEM40, TXNDC5, TRMT2A, SLC35B1, SLC37A3, NSUN5, PRPF8, ARL15, PALD1, SLC1A4, IL23A, H2AC11, MAP1LC3B, CXCR3, FBLN1, CXCL5, ARL3, MND1, H2AC6, MT1X, WEE1, GPC1, HSD3B7, CTNNBL1, DCXR, GFUS, MAGED1, IFFO2, MGP, TUBG1, ARPP19, PTGER4, CD2AP, IDS, WDR44, SLC25A24, ADD3, SLAMF6, MTBP, TBCB, CYP27B1, PHLDA3, PIH1D1, CEP68, H3C7, HLA-A, SLC7A2, MN1, ZBTB38, COMMD7, TAF1C, SLC29A2, WDR1, ZC3H12A, UNC5C, RPP25, HYOU1, MAD2L2, SELPLG, NDC80, PAQR3, FLNB, NOP2, INPP4A, POP7, CCNG2, TNFAIP3, MLLT11, SAMD10, ST8SIA4, HINFP, TNK2, GYPC, PDXP, ZWILCH, FAM43A, CCND2, BYSL, LIG4, DEPDC1, SPATS2, SSR2, RPRM, MAP1LC3A, DENND1A, LMNB2, TIPARP, TELO2, HIC2, LAPTM4B, TNFRSF12A, SLC7A5, ORAI2, GOLPH3L, DENND5B, USP13, WDR6, SLC25A4, HIGD2A, GRAP, ARHGAP30, UBASH3B, RGS16, ALYREF, CDK2, RPA3, GPR180, PPAN, MFAP2, PLAAT2, DNAJC12, IDH3G, NUDT15, TTLL12, NEIL1, RUVBL1, SLAMF1, COL1A1, ZBTB39, PRDM1, PTPN3, CDYL2, ARL4D, RTN4RL1, LAX1, MGAT4B, KLHL14, APOBEC3G, SGSM1, HINT1, TRAF1, PBLD, MOV10, WDR76, IGFBP3, FA2H, RRM2, AP2S1, IL32, GAS6, ZNF286A, DERL1, EID1, PDE1B, DDR1, KIAA2013, DESI2, H4C3, MYADM, INCENP, SNX25, SH3BGRL2, SIPA1, FZD6, EDEM1, ZXDB, SART3, SEMA3B, FOXM1, TLE3, POLQ, TP53I11, MOCS1, ST6GALNAC6, APOBEC3B, URB2, DPM2, MTHFD1, ZNF133, NFS1, FILIP1L, CCNE2, MCM3, ALMS1, ATM, TXNRD1, TCF4, DDX20, PIP5K1B, PPP3CC, CCR7, ATP8B2, FBXO45, FOS, ITSN2, SLIT2, KIFC1, FGFR4, SHMT2, RGS3, ADGRG1, SMOX, IL1B, LIG1, KIF22, FGG, NUAK1, EIF4A3, RAD51AP1, NLE1, SMPD4, EEF1D, ATAD2, GIMAP4, CDC50B, EXOSC4, TMED5, CAPN5, E2F2, EIF3F, AHCYL1, DAXX, TMEM50B, GOLGA4, CBX2, TARP, CD99, DEF8, SLC39A6, AVEN, B3GALNT2, CHCHD10, ARMCX6, CDIPT, CDT1, FOSB, TSEN15, SMARCA2, SERF2, NAP1L5, GJB6, ECPAS, TGIF1, P4HB, KLHL5, NUMA1, C2CD5, HPGD, GTSE1, CCNA2, TAF5, PTGES2, NEK2, MACF1, SUZ12, H2AZ2, ACOT1, SPCS2, THRA, LFNG, RAD1, RRAS2, FANCI, NCK1, ITGB3, ZNF585A, SLF1, RPL38, ZNF771, ADCY9, GATD1, MAP4K1, TTK, MAST4, HM13, GEMIN8, SIT1, CDCA5, TMEM216, BTLA, CRAT, CDKN2A, SMAGP, KCNJ10, IPO5, CALM3, FBLN5, UNG, CD38, WDR4, CTNNAL1, RPP30, SERPINI1, CDC25C, TRMT5, CCNE1, GTF2F1, MGAT2, UBE2T, TMED9, HJURP, FASTKD2, MAN1C1, SEMA3A, TBC1D4, COL5A1, GSTM2, XYLT2, ELF4, SERPINF1, CADM1, SFI1, GEMIN5, DCAF7, FOXO1, CENPN, INSIG1, NCAPH2, NMB, CPNE1, ZDHHC24, LDLR, ITGB7, CDCA8, EZH2, NHERF1, ZNF428, TFPT, HERPUD1, SMARCB1, CST7, GIMAP5, OGG1, CTBP1, TGFB1I1, RHOB, NEDD1, TSPAN8, PREB, SIPA1L3, CEMIP2, LSM4, DNAJB9, SORBS3, IL2RB, RBM7, ZNF776, ST3GAL1, CFLAR, DNAJC3, PGRMC2, RALY, PRMT1, ATP8A1, NUP210, RAB37, ANKRD37, IRF4, H2AC18, PSMB8, EHD4, MAPK1, IL18R1, PCLAF, PRDM8, IRAK4, E2F7, INTS4, HLA-E, DDAH1, PHLDB3, NDRG2, USP10, PHTF2, ZNRD2, CD2, MAP2K2, LDHA, MFAP3L, HSP90AB1, IGLL1, LRATD2, HMMR, ZNHIT2, NECAB3, MAFF, NDRG1, CABLES1, TK1, STK39, IL10RA, BAZ1B, PMAIP1, HLA-F, BCAR3, FERMT3, ADK, LYPD3, CDK6, PHF19, DYNLL1, CEP55, SRPK1, DHCR7, LASP1, TRAF4, NABP1, BLMH, GPRC5A, CDC7, GNAI1, CRIP1, GSTCD, TM9SF3, CAVIN2, KIF21B, ACOT2, AIFM3, OLR1, WFS1, DIPK1A, CLK1, LONP1, TMEM106B, OGDH, YWHAZ, CKAP5, MCM7, DEPDC1B, PSPH, CD6, STAMBPL1, FMNL3, TRIM62, GNAI3, CTSF, ATP2B1, HOPX, SLC39A14, KIF20A, ARID3B, ARL5A, PLOD2, BCL2L1, ATL2, KRT17, ELAPOR2, RNF141, SLC35D3, RAB40B, BTG3, PFDN2, ALDH5A1, SOCS3, SYTL2, TNFRSF4, LGMN, NUP85, LCK, CD83, SLC35F2, DERL3, ACOT4, RBCK1, CCDC51, TRMT61A, ELOC, MYO1B, CAD, PIAS2, AGK, KMO, HEG1, PELO, CCM2, NCAPG, DHCR24, DYNC2I2, CDCA3, HLA-C, PAICS, PSMC3IP, ABCF1, TPX2, ZNF629, ARL4C, SIDT1, DNAJC18, SKA1, TMEM116, TOX, HSPA4L, LYPD1, RARA, DLL3, MUTYH, NOTCH4, LRRN3, PRIM1, PELI3, DLGAP5, ITGA1, HLA-B, SAXO6, UBE2M, NUSAP1, PLEK2, STAT4, RRP1B, ELF3, POLD3, RASSF1, TCP11L1, CTCF, CACYBP, DDB1, RABAC1, ARID4A, CHI3L2, ABCA2, EOMES, ANKRD13D, PBRM1, OLFML2A, ARHGAP18, RPA1, TAGLN2, POLD4, DUSP12, LTB, ZWINT, CLCF1, NUTF2, DLGAP4, G3BP2, IL6R, PPAT, ATP5MF, SLC2A1, CEP250, CENPC, ZNF443, CLPTM1L, PTPA, TCF7, EWSR1, TUFM, NME1, SOS1, NPY5R, TERF2IP, KCNK6, SLC25A26, TP53INP2, ELMO2, UBALD2, UCK2, MATR3, HSPB1, POGLUT3, FYN, DNAJB1, BCL11A, PAWR, CSRP1, CALB2, BTG2, TNRC6A, ARHGAP11A, GLDC, EGR1, BET1, ASF1A, GZMH, S1PR1, CIAO3, GSS, SEC24C, PIK3IP1, CCNC, POLR3E, XPA, TOE1, DHRS11, ATP5IF1, SLAMF7, DIAPH3, CDC14B, PVALB, PALM, PPFIBP1, PLP1, BTN3A1, KIT, JCHAIN, MYO19, ITM2C, CHEK1, GSTM1, PMP22, SPIRE2, MED20, OSBP2, PAK4, FZD7, NCAPG2, ST6GALNAC1, FHL2, GIPC1, PDGFA, MST1, CAV2, SLC52A2, CREB3, ANXA3, XBP1, MYB, POLH, UBE3D, KPNA2, PLEKHG3, IL2RG, SURF6, CTNS, STEAP4, PGM2L1, CTPS1, MELK, MAD2L1, STT3A, ABHD4, HMGA1, ENO1, KLF13, CHRDL2, MYL6B, MINK1, TFPI, JMJD4, ELOF1, RETREG1, CBX5, UAP1, PSMG1, KIF14, PRPF40A, EBP, H2AZ1, AQR, PPIF, UBE2J1, ABCB1, DRD4, P3H2, HSD17B8, PRR3, CCDC93, RBM4, SAMD3, GSE1, IER2, MDK, TRIB2, FBXO5, LRIG1, DHRSX, KCNK12, DSTN, ID3, BUB1B, RAP1GDS1, G3BP1, HACD3, AXL, MBTPS2, CDC25B, FGA, SNRPD2, OLIG1, COL9A2, SH2D2A, TNFRSF25, MDM2, ANK1, BCL2, CISH, AP3D1, TBL1XR1, ZBP1, PCNA, FCHO1, PTGFRN, APRT, PCSK1N, ENTPD5, TMC6, CEACAM1, BTBD6, HOXC4, ZFP90, KNL1, HOXA10, PDLIM1, PRRT3, ILF3, EXO1, KIF20B, MTRR, IFNAR1, HAUS8, RPS6KA2, ERGIC3, SSR4, MRPL4, SMURF1, CHRNA1, TOP2A, PDE7A, PWP1, UCP2, USP38, MAFG, SLC38A2, CSMD1, PKD1, CYB5R3, ETF1, EIF1AX, H2BC21, NIPA1, UBE2C, ZAP70, SNRPG, BBS1, MED9, ACOT7, IVNS1ABP, LCP2, RNF26, PDIA5, KLRC3, CASP3, TNF, GPSM2, TP53INP1, LTBP4, SLC25A1, PTP4A3, EPS8, PDCD1, HIPK1, MTFR2, MAPK3, CPLX2, DDA1, RFTN1, RORA, TRAF2, SEMA4C, DENND2D, DGKD, TAMALIN, NFKBIE, GPR183, THAP12, PSMD2, CLEC2D, CYTIP, ACTA2, GRAP2, CD27, HBB, GGH, CALM1, TIMM8A, RBL1, CD3D, H1-10, KHDRBS3, PLAC8, ARHGEF2, ZNF280B, TMEM161A, ISYNA1, SLA, UHRF1, SEL1L3, NUF2, KBTBD2, NEBL, HOXC13, MAF, SNRPF, ATG5, TMEM109, RACGAP1, TRAF5, CXCR4, SCARB1, CDCP1, H2AC25, PPP1R14A, SKA2, WIPF1, CDKN1B, ITGA3, BTN3A2, CCR9, ZFP36, CDR2, QPRT, ADRB2, IFITM1, MED4, USP53, NOG, ARHGDIA, CBX1, LCN2, CD1E, SOD1, JADE1, EIPR1, PLAT, KIF11, EPN2, CAV1, DDX3X, C2CD2L, MCM6, RPL3, FBXO41, SPOCK2, MARK2, WDR5, DTX3, CNN2, DMTN, CBR3, UBA5, SHANK3, SMN1, NONO, THOP1, TIMELESS, SLC14A1, SH3KBP1, NSD3, TMEM208, H2AX, NDUFV1, NECAP1, DNA2, EEF2, GOLGA7B, DPM3, JUN, CCNF, SLCO4C1, PRELID1, FADD, BID, TOR1AIP1, HAVCR2, ACTB, NPDC1, RBM12, ATAD3A, ACKR3, EDEM3, PPDPF, LY9, FIGNL1, ST7, RCHY1, GFI1, AURKA, TTC33, TRIB1, STUB1, MCM10, ACOX3, BAK1, CKB, ITGB5, KIF2A, TSPYL4, SMG5, DKC1, ERBB2, DYRK4, ANK3, LIN9, TRIM26, GABPB1, ITPKA, PPP1R16B, NFATC2IP, STK32C, AHCY, LBH, HS3ST3A1, GUCY1A1, NKG7, CBX3, SNRPD1, ZFR2, ARID5B, TOM1L1, CD3E, HMGN1, MYL9, PKM, EIF6, RAB11A, TNFSF9, PTPRF, CARD11, TRAM2, TSKU, PDE4B, AGR2, DDOST, CALU, TARBP2, NDUFA3, TYSND1, A4GALT, MTHFD1L, TNIK, ALDOA, JAK1, CKAP2, LUZP1, HELLS, FMNL1, DMKN, EXOC8, NIF3L1, PGBD4, PRMT7, CD69, ASPM, EIF5B, GTF2IRD2, CD200R1, PPP2R2A, LAT, ELOVL6, SKAP1, ACTG1, MATK, BBC3, SLC24A3, CCL5, DHRS3, NR1H2, HSPA1B, NT5DC2, UQCC1, FASLG, FKBP2, COX17, PINK1, ASS1, VAC14, RPL18A, ZNF239, SEC14L1, NR2F6, RIPK4, NFIB, DDX23, TYMS, IRF7, LRRC20, HAUS5, ZNF263, CDC20, LY6K, TMEM156, MAPT, PTCRA, RNASEH2A, BCOR, COCH, NAV1, CENPE, RUNX2, PFN1, ACYP1, RNF40, KCNN4, ABLIM3, PTPN22, SETDB1, PACS2, TRAPPC6A, RIN1, IDH3B, SMAD3, SON, ODC1, DCUN1D5, TRPV2, SNRPB, CBS, TPI1, RRM1, HLTF, STRN4, PEX1, CDK5R1, PDZK1IP1, RFNG, CNOT9, PPP1R8, PRKCQ, CENPO, KIF21A, BEND3, TOMM70, POLRMT, GZMA, CYB561A3, PARP1, GAS2L1, MED14, RBBP7, XRRA1, TUFT1, UVRAG, FBXL16, SLC7A1, ZNF395, CXXC5, PRSS23, TRIM28, IVD, MNX1, CHST7, PTPN6, E2F5, BMF, RNF24, EPHA2, ARHGAP4, STARD10, TBC1D1, SLC35G2, RPS3, RASGRP3, LPCAT1, KDM6B, CDC34, ADORA2A, PRDM4, GATA3, BRF1, DET1, SOCS2, SLC44A2, PTPRN2, CEP43, KBTBD8, NUCLEOLIN, SLC2A5, MCM5, TNFRSF21, GZMB, KLHL35, HRH1, CPLX1, TNFRSF17, TUBB, CRIP2, HLA-G, RIMS3, GMNN, PHLDB2, ELL2, RBM3, DDX47, EMB, CACNB3, KAT2B, HNRNPAB, TAF10, ADIPOR2, MRFAP1L1, CHST12, RAB33A, RELA, PPIC, KPNA4, RCE1, PHLDA2, DNAJA1, HSPB8, SHMT1, XK, SLC25A15, TMSB10, RAB26, PXMP2, TPM1, BIRC3, BCL7C, NEFL, SGK1, DSG2, RFC4, RAD9A, POMC, AMACR, DGKA, BUB1, GNAO1, RNF4, LSM7, DMD, SPCS1, CA2, CORO1B, STXBP1, LGALS12, MCUR1, PVRIG, TMEM134, EMP3, TPD52L1, CENPU, VGF, ATP5MC1, BRINP3, TRIB3, YARS1, ASPH, GRAMD4, GSTA4, BCL7B, ZNF219, NPC1, AP2A1, CDKN2C, SET, ATP10A, LDB2, ITGA2B, MAPRE2, CHAC2, PDIA4, NRGN, RBX1, IFNAR2, RIF1, STIP1, SLC6A8, KCNA5, LYPD2, DENND2C, FDFT1, MAPK7, EZH1, HSP90B1, PMEPA1, VPS37C, MRPL21, ZDHHC18, DDIT3, KCTD20, KLHDC10, PTPRCAP, SLC6A7, MIF, PDGFRB, GALM, BMP6, TEF, UBR7, CDCA7L, HEY1, MPST, MBNL2, ZCCHC24, SNRPA, MCM2, RRP7A, DNMT3B, SLC35C1, MAGEH1, SYNGR1, TBC1D10C, BIRC5, TRIP13, RPL8, TIMM23B, INHBE, NR4A2, DSN1, NOC3L, MRPL23, RAD54B, TRAT1, ESYT1, RHOBTB1, MMD, GALT, DDB2, RPL22L1, SPARC, FBLN2, MAPKAPK2, TFAP4, REEP6, PTGS2, TKFC, SLC12A4, PITPNC1, IL21R, TPD52, TAPBP, BRPF1, KLHL6, STIL, SINHCAF, ARPC4, NABP2, SPTBN1, CSTF2T, RPRD1B, HMGN4, GNB1, GSTM4, POU2AF1, GPR18, GPR19, RAE1, HAX1, AHSA1, MT1E, IFT80, DUSP5, ARPC5L, JUND, CD247, RAB30, CX3CR1, SURF1, ZCCHC8, CSNK1E, COMMD4, STAT5A, CUL3, H4C8, MAP3K5, SPRY2, TTC28, LPAR5, SESN2, ANKRD6, MYC, NOSIP, DEPDC7, TMTC4, ABCC1, MAN2B1, PPFIBP2, GOSR2, GEMIN4, GNG8, PSME1, FOXF2, WDHD1, CDCA7, UXT, PTK2B, RGS14, HNRNPM, PIM2, ZBED1, RARRES1, CXCR1, KDM1B, FGFBP1, ORAI3, CENPM, ADGRA3, ADGRG6, DYNLRB1, DAB2, PPRC1, ATP6V0D2, MAL2, AXIN2, UBE2K, ADA, ALDH3A2, NUP35, FKBP11, TMEM25, CD47, H1-2, CDCA4, FEN1, CPXM1, LRRC45, IFRD2, DCPS, HSPA9, AVPI1, EFNA1, ATP1A1, CORO2A, GUCY1B1, VOPP1, HSF2, PITX1, BAD
Column: joim0276-0498-SD3.xlsx-Ark3-Unnamed_1
Caption: Leading edge genes contributing to the significance of the enriched gene sets in the FO group

Genes (307): SMARCD3, PDCD7, BAG1, GID4, RARRES1, DERL3, RAI14, LRRC56, PAICS, LSM5, CYB5D2, LIAS, EEF1A1, SACK1H, SLC5A12, HNRNPA3, PRMT7, ZNF696, ST6GALNAC1, OXER1, UBE2C, ACOT4, AMZ2, FDX2, XRN2, BMP4, PEX16, ZC3H7A, ATF7IP, PDLIM5, SAMSN1, SKP2, EYA3, RNF213, CLMN, TUBB, SSTR1, WHAMM, IL23A, VPS13B, PDE6B, GRAP, BBC3, CAP2, DAAM2, AFTPH, DCBLD2, RPS15, CCNE1, WDR33, RANGRF, ACO1, SRRM1, CRAT, POP5, NXT2, JUN, RPS27A, POP7, PRDM1, IRF4, SCN9A, KBTBD11, KCNK12, POLR1D, NUDT6, FKBP2, GNAI1, C5, NCDN, ACSL1, ROR1, UQCC3, UBA52, AKAP12, RPS6KA2, MLEC, RAB1A, SLC71A1, CAT, KLHL5, TRAPPC11, PTGER4, DDIT3, ERRFI1, ARID5B, MSR1, ANG, ZNF566, CCT8, RTL8B, ADK, MLST8, SPSB1, FCRL6, RABGGTB, NSUN5, ATP13A2, DYNC2I2, TPM1, SREBF2, SPRY2, RNF4, SPRY1, DCLK1, PRAMEF5, MRPL58, KBTBD8, THAP6, KMT2E, PHLDB3, INO80, ARHGAP24, GK, CXCR1, LMTK2, NADK2, DENND5A, KEAP1, CCNI2, GPR19, SRGAP2B, A4GALT, ATRN, C17orf78, MCM3, FAM89A, RNF26, SLC7A6OS, CADM2, BRWD1, RAP2B, LMNB2, LRRC8D, SMOC1, CPD, MNX1, MRPL11, ANKRD28, TMEM156, ZNF428, RHOT1, TSPAN6, RPL38, DNAJC18, CD28, MAPRE2, HEATR3, ABHD14A, SIRPG, IL32, TSC22D2, ZNF239, VPS29, GOT1, FA2H, ZNF841, MMP23B, ANKRD16, STK39, SLCO3A1, CACNA2D2, TXNDC15, FBN2, MUTYH, SLC7A8, ABCF2, TP53I3, KDM1B, DUSP7, PUS7L, KBTBD6, B3GAT1, CSRP2, EPC1, NAP1L3, CDK2, KIFC1, VNN2, RRM2, TBP, HNRNPUL1, C5orf34, NCAPH2, CD55, TNFRSF9, KRTAP10-11, PPARGC1A, LGALS8, LY86, GPATCH3, ZNF383, PLAAT2, UFSP2, SIRT5, THAP4, RGS16, NAIP, S100Z, PFKFB2, PRKAG2, TERF2IP, H2AX, PRMT9, DCLK3, CYB561A3, AMMECR1, FGFBP1, APLP2, DCAF10, MSC, COL8A2, RNPC3, GCM1, MELK, RAD21, TBCB, CDH10, NUFIP2, COBLL1, TMEM244, KLF10, SNAI3, NOTCH2, PADI4, TDRD7, BMP2K, AOPEP, CASP14, IGLL1, ZUP1, FAM241A, LSM7, SCML1, PHF14, NRP1, TREM1, DNAJC12, ASF1B, PRKAR2A, RPL35, IFT80, RPL9, XPNPEP3, HOXA2, HELLS, TMSB10, ACOT1, RGMA, MAP4K1, CTBP2, CCL3L3, DDX10, SLC35G1, SERPINB9, PLS1, GORAB, GPR18, NUDT16L1, LRRFIP2, PVRIG, PGP, TRADD, EXOC5, JAG2, IQGAP3, MYO5C, CIRSR, ATP11C, USP3, RETN, SLAMF1, AFMID, H2AZ2, CYP2D7, MAST2, TMEM169, LIN54, CMPK2, GLB1L, NUBP2, KANK3, MND1, CDCA4, ZFR2, USP33, BAK1, UNC5C, SLC35A4, BUB1, RIPK4, ADCY6, AQP9, TUBB4B, RELA, SIGLEC14, GFI1, PAXBP1, RAB33A, STEAP4, MRPL47, SIGMAR1, IFT20, GPER1, HFE, RMDN3, FGL1
Column: joim0276-0498-SD1.xlsx-Ark1-Supplemental_Table_S1_Genes_differentially_expressed_between_the_two_goups_p_0_05
Caption: Genes differentially expressed between the two goups (P < 0.05)

Genes (6): RAB11FIP2, SERPINB9, VNN2, RSBN1L, POLR1D, CD55
Column: joim0276-0498-SD2.docx-0-
Caption: Significantly regulated gene transcripts (FDR < 10%) after intake of fish oil for 7 weeks compared to baseline. The fold change from baseline is presented. Gene transcripts were identified with paired moderate t-test (Limma). The corresponding values in the HOSO group are presented

Genes (5): IGLL1, IRF4, IL32, CCL3L3, SIGLEC14
Column: joim0276-0498.nxml--Gene_Symbole
Caption: by comparing the relative change from baseline to 7 weeks of intervention among the **2**  Gene transcripts differentially expressed and changed by more than 20% in the FO group compared with the HOSO group after 7 weeks of intervention (identified using Limma analyses; P > 0.05)LOC100130100IGLL1IL32IRF4CCL3L3SIGLEC14

Paper: PMC4263263
